Paper: PMC9160602 (part 2 of 2)
Gene lists read by software from the paper's tables and supplementary files (Rummagene). Names were converted to human gene symbols, whatever the organism studied; row order is not kept.

Column: Table_1.xlsx-S6_CL_Testis-Target
Caption: miRNAs were converted to their human homologs for gene set enrichment and targeting analysis (**Supplementary Table S1**)  Click here for additional data file
Genes (183): KIF15, PDE4DIP, ADAM10, MAPK14, KCTD12, TSPAN14, RTN4, EIF1AD, CNNM2, TMTC3, RFK, SEMA6D, PNISR, FBXW7, SDE2, THBS1, EPDR1, LONRF2, IGSF3, CAPN1, MMP16, SPRED1, GMPS, CTNNB1, PRPF40A, OSBPL1A, KIF14, BAZ2B, IRS4, NEK2, RGS4, INSIG1, TET2, GORASP2, SPOP, PTPRD, INVS, EPHA7, PRKD3, AGO1, TNRC6B, SYNRG, PHGDH, KDM2A, NIN, MFHAS1, PTAR1, HBP1, TSR1, PRKAG1, RNMT, LBR, C3orf38, SORT1, EFEMP2, KNSTRN, PKM, KIF5C, TTLL5, EMC7, EHMT1, PIM3, SEMA4C, CENPI, NOP10, EZH2, IGF2, CREB3L2, PDS5A, FAT4, TUBB4B, YOD1, AKT2, THRA, SRSF1, SYNE1, HACL2, EXT2, CTNNA1, PKD1, CDH5, DLC1, MCFD2, ARMC8, PLXNA1, FANCG, TRIM65, MPRIP, KPNA6, TP53INP1, ATAD1, WDR6, RB1CC1, GALNT3, NDC1, DEF8, LNPEP, PTGFRN, SLC39A10, BCAT1, MATCAP2, GIGYF1, DHX33, EDEM3, LTA4H, CDH11, FNDC3B, SUCO, AURKA, DHX15, ADCY6, FNDC3A, BIRC5, TMEM97, CCDC59, SKA3, MARCKSL1, TTK, KCTD15, JPT2, DCAF7, FBXO43, SMARCC1, HELLS, GTF3C2, DST, CDC50A, XYLT2, TCF4, DUSP6, OTULIN, AGO3, HTATIP2, SOX4, ZMYND8, COPA, LASP1, ADAMTS5, KLF3, ECSCR, PLAGL1, MKNK2, CYFIP1, EIF2S2, FDFT1, SPG21, BTBD1, WDR89, CUL1, RPL35A, DSG2, LFNG, PPP6R3, PIP4K2B, OPRL1, PLXND1, WDR11, GHITM, ITM2C, ZNF711, RAVER2, NDST1, ATP6V1C1, PCDH9, PIGW, PLEKHA5, ATP2B1, MYH9, PPIP5K2, ID2, WSB1, SH3PXD2A, NUMA1, SELENOI, LPCAT1, HMGCR, PCDH7, AMD1, CRTAP, MID1, CDK16, PLEKHA8, ERBIN

Column: Table_1.xlsx-S7_CH_Embryo-Target
Caption: miRNAs were converted to their human homologs for gene set enrichment and targeting analysis (**Supplementary Table S1**)  Click here for additional data file
Genes (1416): CEP350, FBXL3, SETD2, PRC1, ITGB8, CHD1, LRRC4C, RHOB, BRCA2, GPATCH8, CCT4, ZNF827, ANXA7, IREB2, DYNC1LI2, ASH1L, XPO1, FHL3, LPGAT1, VCPIP1, CANX, MPRIP, SACM1L, LATS1, ZBTB34, ARID2, NBN, ZNF260, SLC20A2, ARAP2, NEGR1, MATR3, EXOC5, ACLY, RPA2, ACSL1, CRK, MTDH, MRPL3, MGAT4A, CBX3, IQGAP3, TBC1D9B, CRYBG3, NAA50, RRM2, CKAP2L, WT1, GULP1, RALGAPB, TLK1, SYNCRIP, RHOBTB3, TRIM44, CLN6, SLC37A3, CDK5R1, UBE2D3, CCNG1, DIMT1, IL11, RAB21, PDHX, PABPN1, EFNB2, FJX1, SLC39A1, OSBPL8, ZMYM1, ENTPD4, MRPL50, RAB1A, HYLS1, GRPEL2, NDST1, MAGEF1, PNMA1, HMGB2, MAPK1, VAT1, GJA1, KIAA1143, DCBLD2, ZDHHC24, PIAS4, HBP1, ATP2B1, CELF2, ARCN1, KHNYN, TOMM6, CNPY3, KIF5C, ELL2, NHLRC2, DENND5A, AP1S3, ATN1, SNAI2, DLC1, USP34, SEMA3C, PTPRE, BCL11B, PRKAB1, USP1, SETD5, SENP5, SLC3A2, CDK17, RORA, VEZT, SKA1, PURA, SMC4, CLASP1, BIRC5, MTOR, ARGLU1, CD81, ASAP1, ACP2, NOTCH2, MPP2, SLC30A7, RTN4, MAP3K7, PPP1CC, MIF4GD, USP3, LCOR, SDC2, PAQR7, SON, IER3, SYPL1, SYT11, RNF26, CHD9, TMED10, EXO1, ETS1, IFRD1, HIVEP1, ARHGEF11, TPD52, APEX1, ANKRD11, PUM2, WNT7A, IL20RB, HEXIM1, HSPA1A, IST1, XPO4, MYLIP, FBXO3, ZC3H7B, ZBTB1, ATP1B1, RHOA, TMBIM6, DDX3X, CTDSPL, UBASH3B, RDH11, DCAF8, PTBP2, MAK16, PISD, TMEM168, FBXW11, CAB39, FNBP1, NR3C1, SOX4, ARHGAP5, SNX13, G3BP1, SERTAD4, FOSL2, GTPBP1, PEG10, USP47, ENC1, AGGF1, MSN, RGS7BP, ASAH1, COCH, POLA2, SLC11A2, ITGB1, TROAP, EIF3J, PLAG1, SGMS2, HJURP, IER2, TRIB1, CCDC18, CDKN2A, SAP30, MAVS, NIPBL, TMEM100, RHOT1, CDK8, CLK4, IGF2R, SACS, HDGF, DTNA, ENTPD7, LBR, STARD13, CDC7, MON2, INA, PNP, NIPA1, CCDC86, ARL5B, UGT8, VCL, FAM91A1, EEF2, KCNC4, USP14, MAPK14, RBX1, CUX1, PAFAH1B1, UBE2N, GPRC5A, ACTB, HIPK2, ARHGEF12, RAB8A, SOD2, NFIB, PTP4A1, COQ2, SRSF1, CBFB, MTMR4, NUF2, ARHGAP32, CAMSAP2, APLP2, EIF3M, POLR3K, COPS7A, XPO7, APC, PRIM1, ZNRF2, IDH3A, DCP1A, FMNL2, CYCS, THBS1, IL6, ELOVL7, PUS7L, TNRC6B, RBL1, ATP13A3, ATL2, RAB23, NUCKS1, MAD2L1, STXBP4, CMPK1, DDX54, UBN2, CYP24A1, SS18, AKT3, PPP2R5D, ZFHX4, CTPS2, EIF4A2, LMO4, IRF4, RPA1, ARID5B, CARD10, FOS, EIF2S3, SLC44A1, SPRYD4, TNFAIP1, ZBTB10, DHCR24, ARF1, SHOC2, GLS, ZNF384, RAPGEF6, FAM171B, MBNL2, SLC38A1, BTBD3, CDC14B, TXN2, ATRX, DLAT, WNT10A, B2M, GALNT2, CTNNBIP1, FAR1, N4BP1, NR1D2, RANBP9, SLCO3A1, RBM27, ECT2, FEN1, IL6ST, WDR36, KIF14, POLR1E, HUWE1, GPR155, EXOC8, TBL1X, MACF1, ALCAM, FLNB, DMD, CCNC, ABCC3, RNF216, TPM4, RBM12B, PTPN14, LOXL1, MED13, MTMR2, PSRC1, REPIN1, RAB30, ARL2BP, CBX6, AUP1, IRGQ, KCNN4, HELLS, HNRNPA2B1, RAB15, FZD1, ATXN7L3, SLMAP, DCUN1D4, MAP3K9, AP3M1, PIEZO1, COPB2, AMMECR1L, TXNIP, SQSTM1, ACOT8, ENPP4, AFAP1L1, BIRC6, CBX5, SP1, MARCKS, CDK1, LTBP3, OXCT1, KLC1, FLRT3, SURF4, LUC7L3, NIN, RAN, DNAJA1, QKI, XPO6, SEC23A, GPAM, CSDE1, ATP6V1G1, PFN2, FGF2, G3BP2, CCNT1, SFXN1, COPS7B, S100A10, CEP55, BRD3, NRP1, RAD23B, PDS5B, ODC1, ITPR1, FNIP1, MCL1, ASPH, ANLN, CGGBP1, DSG2, SREBF2, SMAD7, BCL9, KLF7, CDC14A, VLDLR, RASA1, PPP1R12A, TIMP3, CKS2, ADORA2B, ATP6V0E1, SLC7A5, REV3L, TGFBR2, RAB5A, XIAP, DR1, DDX17, ZNF585A, GPR180, GPR63, BAZ2A, ARHGAP12, TRIP13, HAUS3, NSF, FKBP8, CUL4B, YWHAZ, ADAM10, SPCS3, HSPA4L, G2E3, AFF4, SESN3, SMC3, SREK1IP1, TOR1AIP1, LAPTM4B, DUT, TSPAN13, IKZF4, SCARB2, ZBTB7A, ACTN4, FASN, ZC3H11A, TGIF2, MSI2, KIF20A, GCC2, REEP3, CDKN3, DDX1, NF2, PRDM1, PODXL, MIS12, PREPL, SLC7A1, NCOA3, SEC24A, BAZ1A, DNAJB9, YTHDC1, TTC3, MKLN1, MRPL44, CTDSP2, PATL1, DEPDC1, HSPD1, ZNF12, TBPL1, PSAP, DUSP14, RLIM, DPP9, DCP2, FSCN1, HINT3, TMEM39B, BACH1, HAUS6, NAA20, PIK3C2B, PRNP, HTT, NAA30, DLGAP5, JUN, MAP4, L2HGDH, LIFR, LSM14B, MIB1, SFT2D2, MYO5A, CPNE8, EIF3B, MED6, HSP90AA1, ZNF711, FANCM, MEX3A, RPL3, GDE1, CPSF6, SCAI, MAP1B, TYW3, SLC1A4, PDP1, EGR1, NCBP1, LONRF2, VPS13C, UBE2Z, LATS2, NRXN1, HDAC2, KPNA3, RNF213, PGM2L1, SLC1A1, LYSMD3, KIF15, TCF19, NRIP1, ZEB2, ZBTB6, SPAG9, LRRTM2, ATAD5, GOLGA7, REL, SRRT, JUNB, TBC1D9, PCDH10, ZFYVE21, ORC1, CHEK1, GLI1, PRICKLE2, WDFY3, CSNK1G3, SLC35F5, SRRM2, CD2AP, HSPBAP1, ANKRD40, TUBA1C, RFX3, IQGAP1, DYRK2, TAF13, DYNLL2, SFPQ, UBQLN1, TRIM6, SESN2, TMEM126B, TSN, DCUN1D5, EEIG1, MEGF9, CPEB2, PCBP1, E2F5, SERINC3, TET3, CCND2, HSP90B1, SKIL, SLC1A5, BCL2L11, PIAS2, KIF1B, TJP2, SLC25A38, DHX33, TPR, ZCCHC12, KLF3, RBM15B, CA12, RIMKLA, SMARCD1, TTF2, CAV1, HYCC1, TXNDC16, NOLC1, ERCC6L, NCAPH, METTL9, TAGLN, XRCC5, TRIM2, MAFK, PAQR6, CLSPN, TNKS2, CBX2, GCC1, ZFP91, COPS2, BAG5, FHL1, ZNF146, RANGAP1, MLEC, CHSY1, TMEM161B, KIF21A, SOX6, SOCS5, HMGCS1, STAG1, NR2F6, FNDC3B, ABHD10, TMX3, RAB11FIP1, DENND5B, PRKDC, PHF12, EIF4G2, EDEM3, PARP16, EIF5, TP53INP1, PPP1R11, MEX3B, CREB3L2, ANKRD50, CLIP1, CHAC1, USP25, CREBZF, TOP1, TSC22D2, GNG2, GEN1, ADNP2, PSEN1, TRIM37, PMP22, POU2F1, VTI1B, RBM25, ZDHHC4, RAB27B, YWHAQ, DVL1, PIP4K2A, TOMM22, ACTR2, PSPH, EYA1, FBXW2, SLC39A6, FAM174A, RAB22A, APPL1, MIS18BP1, MAP2K1, YWHAB, GPR137C, SPTBN1, SH3BP4, ZBTB33, NAB1, DICER1, CDCA4, CENPE, MAT2B, CDC25A, UBTF, SLC25A3, LYPD1, GNAQ, EPB41L4B, NHSL1, DUSP1, SRP19, POLR1C, DYSF, RC3H2, DCLRE1B, MTSS1, CFL2, NXT2, RNF111, NEK7, PSMC6, PANK1, CHD7, MEIS1, TRHDE, CDS2, GAS2L3, ZNHIT3, BYSL, PRKAA1, ABL2, VEGFC, MLLT10, MAPK6, GRB10, AOX1, REEP1, HEATR5A, GSK3A, VAMP3, GAB1, ARFGEF1, PERP, PDGFA, ZNRF3, BZW2, PCDH7, OSGIN2, TNPO1, TARBP2, KLF6, SLC19A2, SOCS6, ZC3H12C, SAT1, PBX3, ZNF207, HMGN1, RANBP6, VOPP1, FBXL19, CLIP2, UFL1, TMTC3, MMD, TOR1B, ARF6, VHL, AZIN1, NMI, CHPT1, NUAK2, CUL3, EEA1, CCNF, GTF3C4, ZC3H15, SLC75A1, EGR2, NOB1, IGFBP5, WEE1, KIF18A, RRM1, PRR12, MSH2, KRIT1, CUL5, MBNL1, NETO2, PCGF5, AEBP2, ENPP2, YLPM1, RFWD3, PICALM, ATXN1L, APH1A, CHML, RPS6KA5, CLDN4, PIM3, AGPAT5, RPAP3, SLC26A2, SLC16A14, UBE3C, ZNF618, TMED5, GNAI1, PDLIM5, PCDH1, WDR3, SLC12A2, SOD1, AASDHPPT, STYX, ACSL4, DDOST, SLTM, QSER1, SIKE1, TAOK1, ZFP36L2, POLQ, SERINC1, KIF13A, ZNF652, FEM1C, TCTN1, DBF4B, KIF20B, SUMO3, PPIG, ZFAND6, DDX6, NID1, BARD1, REEP4, TM9SF3, RAB40B, FANCI, KIF3A, TMEM87A, EMB, SETD7, ATP8B2, NPTN, MAPK8, KPNA1, ARHGAP11A, ZDHHC2, TGIF1, ANP32E, LY6E, TMEM165, CCNJ, XPOT, ZNF664, DGCR2, POLR3D, COMT, NUFIP2, ELK3, RACGAP1, PRSS23, PRAF2, GSK3B, KLHDC10, PLAGL2, PCYT2, HIPK1, MSRB3, SLC29A2, TFG, KATNAL1, ARF3, NUS1, CLSTN1, MED17, ZIC5, NKAP, ERI3, STIL, IDS, CDK2AP1, DDX39B, ITGA3, TNFRSF21, SLC38A2, DSP, AP3S1, CPEB4, SCAP, PHIP, DNAJB4, DCAF17, MTHFD2, LMAN1, PDZD8, KIF24, TEP1, ZNF341, EME1, ENAH, CLK1, NUDT3, ZNF346, SPRY4, ARL4C, UBE2Q1, CEP43, PSMB5, POLR2A, DDX24, TSLIG3A, CAMK4, DLGAP4, MAN1A2, IMPA1, SNTB2, PLEKHA1, PTS, ZCCHC14, PWWP2A, CLDND1, NF1, EID1, NCF2, CYP51A1, TANC2, ZBTB41, PDCD4, STX16, SLC30A5, LARP4, KLHL15, FNDC3A, DNAJA4, VEGFA, UGCG, RBM22, IRF2BP2, CYLD, CDC50A, LONP1, FBN1, SLC7A2, JAK2, ACADSB, GAN, RGMB, SP3, ADD2, PRRC2C, ACVR2B, ZFX, MRFAP1, HSD17B8, ANK3, TNRC6A, ELOVL1, TMED7, TMEM88, TMTC4, PTPN4, TBL1XR1, TUBB, PPP4R1, RAP2B, DPP8, ADNP, AP1S2, ACSL3, MAP3K2, RMI1, PAK2, PANX1, TJP1, RAB11FIP2, IRF1, CDC42SE2, CHST12, GPC4, SEC24D, LIN7C, SLC35G1, THEM4, EIF4A1, LIG4, CLCN3, NCKAP1, PRDM4, APOOL, BUB3, PPM1D, SKP2, FZD4, IGF1R, CLIP4, UBE2G1, LONRF3, TFAP4, RICTOR, SLC9A1, ZNF449, EPM2AIP1, EDN1, BZW1, KIFC1, GUCY1A2, ASPM, GNA13, SPARC, SUGT1, PTGS2, E2F3, PHF19, PRKAR1A, TBC1D12, KCTD12, PUM1, USP22, LRIG1, FADS3, SLC39A9, DIAPH1, VAPA, COBLL1, BCL2, AXL, SMARCA1, SMARCA2, DST, NOVA1, GPR27, FLT1, NIPA2, MBTPS2, RNASEL, SPIRE1, CCDC47, MLLT6, NISCH, ASCC3, UBE2A, AAGAB, XK, TSC1, SLC23A2, ERMP1, RPRD1B, PHF3, DSN1, PHACTR2, ID2, TNS3, HECTD1, FRMD6, CNOT1, RSPRY1, SLC39A14, TANK, USP46, MIPOL1, CAPNS1, OTUD3, NACC1, KIF5B, TPM1, FAM199X, SLC7A6, TPI1, CCNE1, GAS1, YIPF5, TNKS, ZBTB5, PSME4, DAAM1, MAPK9, ZFP1, AKAP9, KPNA2, MDM2, ARRDC4, HIC2, USP15, ORAI2, UNG, BAG4, SENP6, LMNB1, VAV3, DCUN1D1, CNOT6, ZNF326, S100A16, SPTLC2, POMP, CYP1B1, RRN3, CENPK, ZMAT3, PDIA6, DDHD2, UBAP1, RAB3D, DCAF7, CLASP2, SLC39A8, HSP90AB1, CDC20, WSB1, DDI2, DHX15, BUB1B, PABPC4, FZD6, BBS7, RYBP, B4GALT1, ZNF264, REEP5, AKAP11, APP, NFKBIL1, GFOD1, WTAP, SMARCA5, MET, SQLE, UBR4, DHTKD1, MTAP, CAMSAP1, CEBPG, RAC1, TSC22D1, HYCC2, ABCC5, SLC39A10, CKAP2, DCAF12, CLTC, BRWD1, PTPRJ, UBL3, GFPT1, UHMK1, INO80D, BDP1, GATA3, DIXDC1, PLCE1, RAB14, SERPINE1, MYC, DAG1, PPTC7, CAND1, SSX2IP, MOB1B, COPS8, HSPB8, BIRC3, PLOD1, PIP4K2B, PYGB, SF3B3, RPS6KA3, ETNK1, SEL1L, SLC5A3, MTPN, RAI1, ZNF507, CENPF, CCNT2, PPP1R27, TAF9, CDK12, TERF2IP, FBLN5, OTUD4, USP9X, UBE2D1, CREBL2, CDK6, NTN4, AMD1, ORC4, AKR1A1, ALG3, CHD4, ID1, ANKRD17, ATXN7L3B, AMFR, BLTP3A, SMC2, CHAMP1, GNB1, CCDC15, SFN, NFATC3, WDR76, ELK4, SACK1D, CENPA, NAV1, ITPRIPL2, YKT6, SH2B3, TSPAN3, NCSTN, CELF1, LRRFIP2, RIPK4, TADA2B, MKI67, FAS, QSOX1, WDR82, CD44, GRSF1, NONO, CTR9, GPD2, CMIP, MBTD1, PLEKHF2, CPEB3, CENPI, ATXN10, NACA, KIF2C, PPP1R2, PHC3, KBTBD2, OPA1, CADM1, TGFBR3, MAP1LC3B, HIBADH, ATP2C1, VAPB, SCOC, CHMP3, SLC30A1, CDC27, HMMR, TMF1, NHLRC3, CHST4, ERLIN2, ANK2, BMI1, KIF23, TFAP2A, SRD5A1, ZNF85, GPR137B, UNK, GREM1, IFNGR2, OSCP1, FUBP1, ARHGAP18, SAMD8, EIF5B, GIGYF1, DCTD, PRRC1, TUBB2A, FRS2, KDM1B, MOB3C, SSR1, PPP6C, NCOR2, CD55, PIF1, TRIM23, MARK1, BNIP2, CDC42EP1, RAP2C, PTX3, BLOC1S2, RBM12, EPC1, ICMT, LDAF1, SYNRG, PALS1, UBR3, BTRC, ENTPD5, CIRBP, PDCD6IP, SPATA2, PPARG, PCDH9, PAPOLG, THOC2, MYB, SCYL2, TMEM181, PRR11, CACNB2, PPP3R1, NSD1, TNRC6C, ITM2C, SHANK2, CNN3, TIMM17A, ARID1A, HIF1A, ZEB1, KIFAP3, EHBP1, OGFRL1, YWHAG, NFYA, CTNNB1, GLCCI1, ATP10D, DYNLT1, JMJD1C, PTPRN2, PPM1A, CDC123, BTG2, BCL2L13, IPO7, RNMT, USP7, ABT1, KLHL28, SRSF4, DYRK1A, TCFL5, STAM2, BTAF1, TTK, RNF144B, NOL9, RBL2, LARP4B, AGFG1, RAD51, PRKACB, PIM1, CSNK1A1, PTBP1, BRCA1, HNRNPF, MCM3, RANBP3, ZBTB7B, NUP205, LRIF1, EFEMP2, PLK4, DHFR, CDKN1A, METAP2, CBX4, CXCL2, SLITRK4, SYDE1, DENR, EIF4E, SETX, ATP6V1A, LRRC1, ZSWIM6, ANKRD52, LRRC58, DNAJC15, FHDC1, ZNF367, ZDHHC23, ELOVL5, PLEKHA3, OSMR, RSBN1, PIAS1, CA8, FBXW7, COL12A1, KPNA5, ZMYND11, RAD54B, BLTP2, RPS6KB1, ETF1, UCHL3, SEC62, STK38L, RPRD1A, ABI2, ISOC1, RIC8B, CD164, STC2, SDC4, TRIM8, HMGCR, GNG12, RANBP2, SMAD2, RASSF8, HNRNPU, TRIO, ZNF704, ACVR2A, TGOLN2, NEIL3, MCFD2, BLM, CD46, IFITM3, PPM1K, HELZ, GATAD2A, AVPI1, BRD10, MFAP4, PDE4D, COQ3

Column: Table_1.xlsx-S8_CL_Embryo-Target
Caption: miRNAs were converted to their human homologs for gene set enrichment and targeting analysis (**Supplementary Table S1**)  Click here for additional data file
Genes (1151): PPP4C, NEK2, PXN, TRIP13, KNTC1, RBBP6, STARD13, PRR14L, LDLR, TSPYL1, PSMD3, TBC1D12, KIF21A, CLN6, SEMA4C, UBR4, ZC3H12C, NFAT5, SLK, CASP3, FAT1, OTUD4, CEP78, ZMAT3, HECTD1, GATAD2A, PPP1R14C, ELL, TNK2, TPR, PDE4D, SIPA1L1, B3GNT5, SNX17, IL6ST, YIPF4, RC3H2, CPEB4, SCD, SSH2, CDC27, TOMM34, ACTR3, CHPF2, MYBL1, MID1, DYNC1H1, MAP3K2, PTPRD, DCP2, IMP4, MBNL1, NUP37, STX16, PRRC2A, EIF2S3, EEIG1, GLS, EEF1D, ARL5B, SMURF2, MAZ, SYNE1, HERPUD1, N4BP1, VCAN, CCNT2, MFN2, UBN2, NOL8, SEC24A, NR1D2, ARL6IP1, TBC1D9B, MGA, EFEMP2, SLC9A6, PTOV1, PCDH19, PRKAG1, HIF1AN, PICALM, GAN, MMD, CHD4, KLHL15, CDKN1B, PPP2CA, TP53I11, MAX, TTL, KLF3, SLC20A1, TSC22D3, SRRM2, TRRAP, CELSR2, ETV3, EIF4EBP1, CREBBP, EHD1, CNNM2, DHFR, CNOT1, MMP16, PLOD2, PDK1, IGF2R, NCOA2, INSR, VEZF1, CHD1, SPEN, SPTBN1, ACSL3, HEG1, GIGYF2, MDM4, DUSP4, DIAPH1, ATF7IP, NCAM1, CREB3L2, ZFHX4, GHITM, AKIRIN1, CASC3, VCL, IL6R, FERMT2, DDX3X, MYOF, NR2F6, DDX17, DNAJC12, FBXL20, CLCN3, KIAA0930, HIPK2, KLF9, SLC35A4, UBR5, STOM, CTR9, IFI30, LMNB1, CRK, ARHGAP32, CD2AP, PTGFRN, SLC38A1, ZNF148, TM4SF1, DEPDC1B, CENPI, GDE1, COG8, SLC27A1, NPM1, ALDH4A1, MYO10, SF3B3, PLEKHA8, PTAR1, NUCLEOLIN, NCOR2, LARP4, SEC24C, APBB2, RNF213, KLF4, LARP1, GORASP2, MKNK2, NFE2L2, CLTC, NCAPG2, GMPS, TMCC1, DEDD, BBX, DPM2, DSC3, NIPBL, SLC30A1, PCDH10, EXT2, MDN1, PIGW, TGIF2, BTBD3, GOT2, FRYL, PPP1R12A, NF2, TM9SF3, NRP1, SMG1, AURKB, BCL2, STRN, DEF8, APOLD1, TFRC, PDS5A, PDE4DIP, LIN28A, CEP55, CSNK1A1, IQGAP3, MEPCE, ARL4C, THRB, BLTP2, MTPN, NLN, UBAP1, MAFG, KDM5C, GPN1, UBE2K, CDCA8, PAFAH1B2, FLNA, CKS1B, POLQ, FOXM1, CD81, MYH9, CNTNAP2, WDR43, EGR1, ZCCHC14, TNRC18, ZSWIM4, TGFBR2, ANKRD52, ARID5B, RAB11FIP2, HOMER2, EHMT1, NAB1, CREB5, NUS1, RFK, PDE3B, G3BP1, TET2, ANP32E, EIF3F, RBM33, ECHS1, PPP1CB, EZR, VPS4B, MBOAT2, STRN4, NCK2, HINT1, UBA6, CNOT6, PABPN1, CCNT1, DPYSL2, ZFAND6, TUBA1C, PCDH7, FUS, HIPK1, KIF1B, E2F7, SH3PXD2A, NBR1, PMAIP1, NNT, CARM1, BCOR, RAP2A, HMOX1, CENPF, GRIN2B, IGFBP2, GATAD2B, STK38, CTNNA1, MTMR12, MIER3, CDCA4, NFATC2IP, HSP90AB1, HBP1, KIF14, BMPR1B, TM9SF4, BTBD1, HIVEP2, SPTAN1, LHFPL2, PPP6R3, SLC61A1, PLK1, UBE4A, SMARCA4, KIF3A, UNK, SPC25, AP3M2, BRIP1, PHF20, KDELR2, GPR180, STARD7, ABL2, CYFIP1, MTUS1, ATXN1, POLL, PRR11, EZH2, CAPN7, CLDN12, BCAT1, LUC7L3, HMGCR, MED13, DDI2, PIP4K2B, GCC2, RNF31, PEBP1, DNAJC8, FGFR1, HTATIP2, ONECUT2, SLITRK5, MMP9, EIF5, INSIG1, METRNL, SPG21, PPIP5K2, SUPT6H, PAFAH1B1, ANKFY1, TMEM201, TRAK2, ARID3B, NOTCH2, ZNF292, GOLPH3L, TNPO1, MFAP3, KIF5C, GET4, ACLY, MICU1, BCL9, DYNC2H1, PPM1K, TMTC3, RHOBTB1, PTTG1, YWHAB, ADIPOR2, SLC7A2, SLC7A5, AKAP11, HEATR5B, GTF2H4, TEAD1, PARP1, PHC3, CHD3, APC, RAVER2, PLEKHH1, PTGES3, ALG10, MTHFD2, ZBTB37, PHF10, TRAPPC1, PLAGL1, RPL35A, KIF18B, ZFP36L1, ADAR, EDN1, GSPT1, TUSC3, USP42, EIF4G1, EIF4EBP2, CDK6, FOS, PIK3R1, ARID3A, RAN, SERINC3, ZRANB2, ZNF792, HIPK3, SHOC2, SESN2, CCDC59, PTPN14, UGT8, UNKL, ARHGEF12, BRD4, CAND1, FAM89A, TGOLN2, GLTP, TRIM65, PHF8, ARID1A, PRKCSH, TTK, ZNF507, MTR, TRPS1, VPS13C, RXRA, MARCKSL1, SNRPB, TGFB1, ZNF367, WDR1, ZNF580, CD151, UGCG, UBQLN1, IGF2BP1, ZNF703, ACTG1, PLXNA1, NDST1, HNRNPU, SLC6A8, E2F2, MIDN, SPRED1, CAMKK2, NRAS, DYRK2, EIF4G2, ATXN2L, LYPLA2, ZNF385A, OGT, CHAC1, ZC3H11A, HERC3, PLXND1, DECR1, ID2, SREK1, IKZF2, BACH1, NAA60, PEX13, B4GALT3, LEPROT, DDX6, PLEKHA5, BMP2, ZIC5, NFE2L1, TCEAL8, TPM3, APP, NCKAP1, DHX15, JMJD1C, MOCS3, TRIP12, STX3, CENPK, MTMR4, HNRNPUL1, EGFR, ASAP2, MAP1B, CDC25A, DICER1, HNRNPF, UBAP2L, ZNF711, TAGLN2, C1D, RBM12B, SNRK, DDX39A, RUNX1, WASF2, ADCY6, EIF3K, WRN, CARHSP1, NDOR1, PLAGL2, MSL1, EDIL3, ZSWIM6, NUMA1, UCP2, ATR, LRRC58, WDR11, PTBP1, PPP1CA, PRKD3, LIN7C, TP53INP1, ID1, NFATC3, GALNT1, FCHO2, RPL15, URM1, TRAF3, GFOD2, NOP10, CDK12, MACF1, DLGAP5, SLC8A1, RAB3IP, SLC7A1, CDT1, FBXL3, QPCTL, HYCC1, DYNLL2, BMPR2, PWWP2A, HJURP, GNAQ, SPTY2D1, ARRDC3, CRKL, SOX4, CAPRIN1, GALNT3, ATP6V1C1, NSD1, LAPTM4A, PRKAR1A, PPM1A, KIF11, FANCA, SEC61A1, RPL8, KIF5B, ATXN7L3B, SMAD7, FKBP5, TACC2, FLCN, PHGDH, GNB1, BAZ2B, HACL2, UBE2I, LMX1B, EPHA7, MOB1A, STAU2, APPBP2, STAM, TNRC6B, VPS36, ASPM, SFT2D2, HNRNPD, IKZF3, SEL1L, KLF5, MAP3K9, THRA, E2F3, SIN3A, PIP4K2C, COPA, PCTP, KCTD12, POU3F2, RPP14, EEF1A1, RNPS1, ZNF146, GLRX, CYRIB, PNMA2, HMGA1, CTNND1, TOB2, SBNO1, DROSHA, HNRNPA0, SERTAD2, BCLAF1, DCAF12, ZMYND11, IGFBP3, TOP2A, ADNP, LMNB2, BAZ2A, SUZ12, CASP6, NAP1L1, MATR3, CPM, NPEPPS, NFIL3, PRPF8, UBE2W, LFNG, CCDC117, SLC39A10, NHSL3, COL18A1, QKI, RNF167, ITM2C, TET3, TNPO3, EFTUD2, SUGT1, SACS, CRTAP, CDK16, NDC80, CCNJ, POLR1B, FOSL2, ADAMTS1, ERCC6L, TP53, HNRNPM, PRKAA1, XPO1, FIGN, SON, KPNB1, HOXA3, LASP1, RB1CC1, BTG2, UBR2, DCAF7, PDS5B, KDM5B, SETD2, TUBGCP3, ELOVL7, KCTD21, ITPRIPL2, LIN28B, MOAP1, SOD2, MACC1, PRNP, RPE, COX10, GNG12, CAPZA2, PIM3, PHACTR2, TXLNA, ZFP36L2, BRCA2, B4GALT1, MAPKAP1, TACC1, TOMM20, CFL1, EIF1AD, AFF4, CAV1, ENPP5, POGK, CCDC50, QSOX2, NEGR1, AP3D1, CCDC34, LPCAT1, ITPR1, BIRC6, ADAM10, ANPEP, CBX5, TOB1, LRPPRC, EPHA4, KLHL9, CKS2, ATAD1, UNG, TSR1, DUSP6, PHF12, GPSM2, DHX9, SMAD5, YIPF5, BCL11B, PLD3, PHC2, TOPBP1, PLA2G12A, KLHL28, ITSN2, ACVR2B, GALNT7, SORL1, RNMT, SLC26A2, AMOTL2, NR6A1, TMEM97, VCPIP1, SLC1A4, RHOV, TMEM101, SIGMAR1, RPS24, DHX57, TIMP3, ARID2, KCTD20, SRSF11, YWHAQ, NAA50, CALU, MAPK6, SP3, HELLS, DENND2C, MTMR2, HNRNPH1, UNC119B, ABL1, FBXO43, RPN2, ARHGAP12, ZBTB20, SMAD2, PSD3, PRSS23, SMARCC1, NOVA1, TAOK1, XYLT2, MAP1S, RNF44, ABI2, YY1, ZNF805, CDCA5, NUFIP2, AMOTL1, DDAH1, UHMK1, ITGB3, TRIM71, CTDSP1, RAPGEF2, MLLT10, HNRNPA2B1, KCTD16, RRM2, LTA4H, PPP2R5C, REL, TUBA1B, RMI1, FBXO34, PROSER1, AHNAK, LRCH2, SYNRG, GIGYF1, LOXL2, SIRAL2, KIF2C, ZNF226, PPM1H, APLP2, FAM168B, INVS, ATXN10, TSPAN14, CHD8, TNRC6C, ATP2B1, FARP2, SACK1D, PPP1CC, ETF1, TTLL5, PPIG, CD200, NT5C2, ARMC8, KPNA6, SH3D19, PRPF40A, ZBTB39, LENG8, CCNF, SOCS6, SRF, TMEM167A, LGR5, OCRL, POU2F1, GUCY1A2, ST13, AKT2, CITED2, PRDM1, ZWINT, MCM4, SERPINE1, LONRF2, NBEAL2, TIAM1, MTDH, EEF2, AP1B1, ZNF627, MECP2, CAPN1, NCOA3, CDC25C, TLE4, IGSF3, MSL2, COX7A2L, NACC1, LDOC1, CLIC4, WDFY2, FBXW7, KDELR1, EIF2S2, MCU, LBR, MED14, CDK1, FZD9, VPS37B, GINS1, SSU72, SPIN1, ZNF12, IFFO2, PSAT1, SFPQ, LNPEP, DCLK1, PLEKHA1, PTPN4, APLN, NUP155, GTF3C5, MLEC, TPX2, EDEM3, NUCKS1, STC2, RTN4, TMEM63A, HUWE1, RAB22A, HTT, TK1, ADD1, SEMA6D, TSC22D2, RFWD3, WSB1, MCFD2, UBE2D3, YWHAG, DUSP5, SHISA5, RANBP2, TIMM23, AXIN1, PBX1, DYNC1LI2, TNPO2, NSG1, SFXN2, TMEM181, HSP90AA1, SLC11A2, NQO1, LRIG1, ASPH, DST, ARHGAP5, FNDC3A, FEN1, RNF103, SYVN1, PSMD14, ATP6V1B2, GTF3C2, QSER1, SLC39A9, BRWD1, IRF4, ZNF8, PHF13, MPRIP, CDK13, TNFAIP3, PREP, ZNF260, KDM2A, RGS4, SORT1, KCTD10, KLHL18, GAB2, CHD9, ARCN1, PUS1, CHD7, RIMKLA, DSG2, TGFBR1, ANKRD12, THBS1, UBE3C, WDR6, MMS22L, ACAD9, DMWD, PEA15, ANKRD44, ARF6, VPS13D, RSBN1, CUL1, PTEN, SPOP, CNOT8, TUBB, ORMDL3, PNKD, CTNNB1, NR4A1, ALDH2, RNF38, MXD1, CIRBP, GSK3B, ARL10, LITAF, ABT1, VDR, RUFY3, YTHDF3, DLC1, BCL2L13, RAB4A, YOD1, HNRNPUL2, GNB2, ADRM1, STAT3, CENPE, RNF144B, TULP4, ATP13A3, WEE1, LRP5, FBXL19, PEG10, REST, RGMB, PPIF, LCOR, ZYG11B, FAM120A, SUV39H1, ARHGDIA, KAT7, LATS1, ZNF639, PLAG1, MAPK14, TRAF7, DUS1L, COPZ1, IGF1R, NEIL3, EPS15, SCAMP3, TMF1, QRICH1, PLEKHB2, FANCG, MBTD1, TMEM138, TGFBR3, ORC6, FZD4, SLC5A3, SLC25A12, GPRC5A, CDH11, WDR26, PRDM4, CDKN1A, FASN, TUBB4B, EXTL3, TMBIM6, RCAN1, MDM2, FZD6, GPR157, AURKA, CSNK2A1, ZBTB34, RPA2, RORA, HNRNPH3, MYLIP, DHX33, KIF23, SAMD4A, ZMYND8, AMOT, FADD, OSBPL1A, CNNM4, GEN1, HOXB7, TMEM218, SH2B1, SMARCA1, ATP2A2, MRPL12, VDAC3, CORO1C, DLG1, RPS3A, MAPK1, SPHK1, HOXA13, GGA3, AKT1S1, ATP6V0E1, CPEB3, CTSD, KCTD15, TMT1A, SENP1, SRSF1, REV3L, ENSA, CSRNP2, FDFT1, PRRG4, ZNF281, FZD5, YKT6, FNDC3B, MCTP1, CD59, ARF1, WDR89, IGF2, FRMD6, PURA, PDCD10, PCDH9, STIL, MON1B, ATP6V1G1, THRAP3, MBTPS1, KIF18A, AMD1, FBN1, PRPF19, PTP4A1, NKIRAS2, SP1, MARCKS, PIK3C2B, CDC50A, WAC, RAPGEF5, ST8SIA3, NCAPD2, LIFR, FMNL3, YLPM1, RNF19A, GPI, LANCL1, KIF15, DCP1A, PABIR2, MKI67, GPAM, EPDR1, TRIB1, CDK19, TCF4, MAP4, BIRC5, IST1, NIN, RAB3C, RAB11A, ZNF85, GFM1, RPS6KA5, ACSL6, ANKRD50, SLC7A6, ESCO2, CEP97, CCNE1, CSDE1, MASTL, RANGAP1, ENO1, ODC1, LCLAT1, TNRC6A, SEMA7A, HYCC2, LRRC8A, DDX18, NPTX1, SLC38A2, FBXO45, ETNK1, SKA3
